Source: Rummagene, which extracts columns of genes from supplementary tables. Genes are given as human symbols even where the study used another organism, and not in the table's order.

Genes (7): ATAD2, CCN4, CCNE2, EXT1, GAPDH, MTDH, TSPYL5
Column: ol-12-05-3845.nxml--Primer
Caption: genes were measured by SYBR green-based qPCR using the respective specific pairs of primers (**Table I**)  Oligonucleotide sequences of the primers used in the present studyEXT1ForwardReverseWISP1ATAD2TSPYL5MTDHCCNE2GAPDH

Paper: PMC5104179
